Source: Rummagene, which extracts columns of genes from supplementary tables. Genes are given as human symbols even where the study used another organism, and not in the table's order.

Genes (28): HNF1A, FGFR2, TP53, SMAD4, EGFR, CTNNB1, KDR, GNAQ, RET, FBXW7, FLT3, APC, ABL1, SMARCB1, KIT, KRAS, JAK3, VHL, SMO, ATM, ERBB2, PTEN, CSF1R, RB1, ERBB4, CDH1, MET, PIK3CA
Column: ijms-17-00683.nxml--Gene
Caption: least five out of 19 cases, we identified 28 genes containing potentially protein-changing mutations (**Table 1**)  Identification of 28 genes affected by potentially protein-changing mutations (nonsense, frameshift and missense) in at least 5 out of 19 primary DLBCL CNS patientsTP53KDRKITERBB4EGFRFBXW7APCATMMETJAK3RETPIK3CARB1ERBB2GNAQSMAD4CDH1SMOPTENSMARCB1CSF1RFLT3FGFR2VHLCTNNB1ABL1KRASHNF1A

Genes (21): JAK3, PTPN11, MET, KIT, CDH1, GNAQ, HRAS, RB1, APC, ERBB2, FGFR2, KRAS, BRAF, EGFR, RET, ATM, STK11, KDR, TP53, SMO, FLT3
Column: ijms-17-00683-s001.xlsx-Sheet1-Table_S1_Recurrent_mutations_detected_in_19_primary_DLBCL_CNS_patients
Caption: Click here for additional data file

Paper: PMC4881509
